Gene lists read by software from the paper's tables and supplementary files (Rummagene). Names were converted to human gene symbols, whatever the organism studied; row order is not kept.

Genes (5): PPARGC1A FOSL1 CNN1 THBS1 SGMS2
Column: 41598_2024_Article_74976.nxml-Table_2-Gene

Genes (34): RNF115 SGMS2 RUNX1 CNN1 TRIB3 SAMD4A TIAM2 THBS1 FOSL1 SERTAD1 LRRN3 GEM CD44 PVR DLK2 ASB5 BRD3OS SPAG1 ARC GIPC2 HSPB8 IPMK NUDT4 ARL4C GNPTAB SLC1A5 TNMD ENAH JUND PPARGC1A CCNYL1 ADCY6 EMP1 BMP2K
Column: 41598_2024_Article_74976.nxml-Table_3-Gene_Symbol

Genes (10): CYP4B1 PTPN21 STX7 SGMS2 NAB2 PPARGC1A NFATC2 RIPOR3 MAP2K6 RGS1
Column: 41598_2024_Article_74976.nxml-Table_4-Gene_Symbol

Paper: PMC11458785
